Paper: PMC8595115
Gene lists read by software from the paper's tables and supplementary files (Rummagene). Names were converted to human gene symbols, whatever the organism studied; row order is not kept.

Column: Table4.XLSX-Sheet1-gene
Caption: Click here for additional data file
Genes (793): TMEM86A PFKFB4 NLRP3 C1QC IFI35 NEURL1 PCED1B TMEM54 LSP1 EPB41L3 EMP3 OAS1 CXCR6 OBSCN EMCN SLC40A1 DDIT3 ZNF608 IFIT1 OAS2 USP28 PDE3B PTPRN2 LY9 C16orf54 DDIT4 IFIT3 CFD SIRPB2 PLEK SLC7A7 PSMB9 LAPTM5 TMEM176B SELL CD72 EBI3 FFAR4 FCGRT ITGB2 RASGRP4 MATR3 CD180 CCL5 LRIG1 FKBP5 B2M FCER1A GZMK EIF2AK2 LPAR5 C1orf116 P2RY8 MXRA8 THEMIS FBXO17 FCGR2A DERL3 HIC1 CYP2B6 BEST4 GAPT PLSCR4 CTLA4 ARNT2 IKZF3 CHCHD10 SLA TCN1 SERPINA3 CXCL2 TNFSF10 GNG2 OMD ARHGAP31 APOC1 CD84 MICAL1 CHAC1 UBE2L6 TNFRSF9 HVCN1 S100A8 CCNG1 PLAUR ARHGAP20 NT5C3A CD2 SLC34A2 SCGB3A1 CXCL10 IFI16 MAP3K8 FCN1 PKIB MS4A7 APOL1 GPR18 IGFBP6 SYTL2 SIGLEC1 TNF RERG GNA15 WAS OSMR GAS1 IRAG1 FASLG STX11 WFDC2 HK2 ANGPT2 IDO1 LAG3 FGD2 DPT CD3D IFI44L GATA3 APOL6 STC1 TXNIP FCGR2C COLEC12 RTP4 CRTAM CD300A SIGLEC15 CCL4 HAS1 LYL1 CXCL1 P2RY13 SIT1 NCOR2 TAP1 AIF1 IGFBP7 IKZF1 MYO1F CST6 FLI1 MMP9 ZFPM2 DNAJB5 PHGDH ITK ITLN1 ACP5 ADAMTSL1 SLCO2B1 LYSMD2 CD14 HLA-F PLD4 SPI1 GPR34 LCP2 CRB2 ENTPD1 MYO1G SLPI C9orf152 RNF183 MS4A1 CSF2RA NMI FGF1 NCF1 EOMES BNIP3 PROK1 ACVR1C PLAGL2 GTF2I SPP1 ATP11A GGTA1 KCTD12 CCR2 SIGLEC8 CX3CR1 CSF1R OAS3 C1QA CD96 VANGL2 HOOK2 GPR82 TIGIT CLEC5A CD74 PDCL2 CD5 CIDEC TPX2 FGR S1PR4 ICAM3 CD7 CARD16 GAS7 GPT2 FGFRL1 FSCN1 CXCL12 SPAG4 CPVL TMPRSS2 TRAF3IP3 HGF ANKRD29 MCC TBC1D4 CLEC2B TBXAS1 STIL CXCL13 KLRD1 CALHM2 GPR65 MAPK8IP1 MAMLD1 SLC2A1 CXCL6 CMPK2 SLC15A3 SKAP1 NEGR1 IGLL5 MEI1 ZBP1 CD8A CYTIP SLAMF1 ALOX5AP DOCK11 CHGB TMEM123 NKG7 VASH1 ACKR3 PARP14 CDH18 SLC12A5 F13A1 IL16 SH2D1A ITGA2 HMGB3 HSH2D ENO2 TLR8 ATP8B1 EVI2B HAVCR2 PLSCR1 PLA1A ARRB2 TRAT1 AGR2 ADIPOQ C2CD4A HLA-DQB2 MEF2C EPSTI1 SAMD9 CD3G TIPE2 TAGAP DDX60L COL9A2 MFNG CCDC160 SASH3 ST6GAL1 PYHIN1 LDHA EMILIN1 HLA-DMA IGSF9 CD6 IRF8 PARP12 EVI2A CLEC4A MFHAS1 SERPING1 HLA-DQA1 PLXND1 IFI44 AHR FPR3 CYBB IFITM1 P2RY12 MILR1 YBX2 CD48 DOCK2 RCN1 IL7R GSN ACE2 LILRB1 CA9 IL2RB PIK3IP1 PRG4 SOD2 HLA-A ARL11 CD37 TFEC KLRB1 ADAMDEC1 ITGB8 RTN1 GLIPR1 RASAL3 P2RY14 RNASE6 LILRB4 CXCL5 CD93 AXL BACH2 IFNG EFR3A CMKLR1 INPP5D FGL2 TREM2 SLC2A6 FCGBP TMEM200A CDKN1A TSPAN18 PLAC8 GIMAP2 KLHDC7B SDSL CHDH LILRA2 TRIM69 TMTC1 DOCK4 STC2 PIK3CG MNX1 ARHGAP9 ARHGEF6 FCRL5 LOXL1 RASA3 GZMB PTGS2 LAMA2 FERMT3 GLRX RGS1 FDCSP MDFIC CA8 GZMH IFIT2 MDK XAF1 NLRP1 PIK3R5 GZMA AOC3 AGPAT4 LAIR1 ATP8B4 COL8A2 OLFML2A CD300LF CADM1 HLA-DPA1 TNFAIP2 FXYD3 GCK ABCC1 CCL8 CD52 CXCL8 ZSWIM5 XCL1 PRKACB GYPC HLA-DPB1 ZEB2 IFI27 LCK GDF15 ZFHX4 GPR171 MAFB PTPN7 CTSW IL2RA TYROBP NUPR1 SELPLG ENG ITM2A LRRC55 APOBEC3G SIX4 P2RY10 MPEG1 PRKCB PTPRC ITGAM BTK EMB FRZB IFFO1 GZMM APCDD1 ENTREP1 ESM1 MGP ZAP70 ADAP2 CD247 IL10RA SRGN AXIN2 PDCD1 IL2RG SNCA TLR3 CCR5 NFAM1 C5AR1 CAMK1 CIART PTGER4 PAX8 IGF1 MAN1C1 GBP3 CELF2 CAMK4 GPR176 GNG4 TLR4 MGARP TNFSF8 ENPP2 CXCL11 MX2 TMEM101 MS4A6A HCLS1 RASSF4 GPR183 ADAM8 PRAM1 ZNF521 ZNF683 SLAMF8 IFI6 MS4A4A LYZ IGSF6 TBC1D10C LY6E PREX1 PSMB8 ATAT1 LY86 PRF1 WDFY4 ASNS TMEM176A CD1A CORO1A CLEC4E TNFRSF21 ANGPTL4 GIMAP1 CAPN12 RIGI C3AR1 LAMP3 APOL3 TNFRSF17 TRPV2 NTN4 BCAN LAMB3 LSAMP TMTC4 GFRA1 SLAMF7 PTPN22 EGLN3 PAM TMEM119 CD38 FSTL3 MAP4K1 IL18 SGMS1 NCKAP1L SNX20 EHF TMEM132A FZD3 A2M HLA-DRA LMO4 MMRN2 FCGR2B CD8B EDC4 DNMT3B STAB1 IRAK2 HP TACC1 TIMP3 APOE FBXO6 SAMSN1 CXCL9 KIAA1549 C4BPA LAMC2 APOBR SP100 GBP5 GAL3ST4 ALDH1A1 SGPP2 SERPINB2 PLIN2 PLEKHG4B DPEP2 SIRPG IRF4 IER3 TC2N RASSF2 VAMP5 ZNF300 LRRK2 GIMAP7 CLEC2L CNN1 RGS18 LRIG3 SERINC2 CSF2RB FCER1G IGSF21 DOCK10 STXBP6 HNMT ANPEP GBP1 ARHGAP26 GIMAP4 VNN1 PSTPIP1 BIN2 MPZL2 NAGS TLR2 LAMA5 SLC37A2 MMP28 COL14A1 PKP2 CYP24A1 LYVE1 SIGLEC10 NLRC3 BATF2 CFB ISG20 TM6SF1 DDX60 DPEP1 GPRIN3 PLN CD3E CD33 RCSD1 STAT4 CD4 TIMP4 TSPAN13 TLR7 LY96 PTPRO LPAR6 MAN2B1 PLXNC1 LAT2 TRIM22 CD1E SOX4 WIPF1 DNA2 PLXNA4 IL12RB1 BLNK SPARCL1 GPR84 PTX3 ISG15 CSTA CD86 LGALS3 SLAMF6 ICOS ADCY7 DOK2 CYTH4 DOCK8 SAT1 RSAD2 BCL11B SLC12A2 FOLR2 CPED1 CAPN13 SECTM1 MSR1 SBK1 ZNF703 CXCR3 OLR1 BOLA3 FAM50B ARHGDIB PPFIA4 ITGA4 LMOD1 NCF4 CSPG4 LCP1 KITLG DRAM2 HCST MAF ADM HERC6 CCND2 MZB1 CLEC7A OSR1 TEK MX1 LST1 GBP2 C1orf162 APBB1IP STEAP1 KAZALD1 TNFSF13B RNASE1 CYP3A5 BLVRB ITGBL1 IFITM3 CLDN5 CSF3R SAMD9L FOXA2 NCF2 CLIC3 CXADR SESN1 CXCL3 GBP4 PRR15 TLR1 SLC9A9 RRAD TACR1 RERGL S100A7 C1QB CNRIP1 PLS3 RCOR2 COXFA4L2 PDZK1IP1 IFIH1 CCL20 OLFML3 ETV7 PRSS33 C6 GIMAP8 SDK1 ANKRD22 VEGFA HMOX1 RHOH GAS6 TGFBI HPGDS ADH1B CST7 SLA2 MEX3A CPD AIM2 PPP1R16B MMP12 KLK7 PLIN1 HERC5 CSF1 STEAP4 CD207 RAC2 PPM1H MNDA IRAG2 DPY19L3 NPL AKAP19 SLC28A3 ALOX5 MYO10 CSGALNACT1 S100A9 ITGAL CLEC10A LILRB2 PODN AOAH IL21R SDS CD163 S100B PLEKHO1 GPR68 UBASH3A NAMPT CASP1 ZC3H12D TNFAIP3 PIK3R3 ABI3 GMFG PLA2G4A APOD PHACTR1 KIF14 NLRC5 HOXA10 SP110 MAMSTR GIMAP6 CD79A PDK1 SIRPA OASL P4HA1 VSIG4 CD53 MYO1B PARP9 CCL19 PLA2G2D ARHGAP30 CENPF CCL7 FMO3 CCR7 TFF1 CFH CEBPA PLCB2 KLF2 ME1 SAPCD2 COMP LAX1 CCDC88C TCF21 HCK CD27 BATF

Column: Table5.XLSX-Sheet1-gene
Caption: Click here for additional data file
Genes (272): IL2RG MAFB COXFA4L2 IFI27 HGF ENTPD1 KIAA1549 NCF2 CD3G RIGI FGL2 LAPTM5 ITGAL THEMIS EMP3 MFNG MPEG1 PSMB8 NCF4 FGFRL1 ITGB2 IFIT2 EVI2A CD4 DDX60 IL16 ARHGAP9 NKG7 GIMAP7 LAIR1 CD300LF IRF8 PROK1 BCL11B SAMD9 HERC5 WDFY4 STX11 HIC1 IFI16 GPR65 DPT BACH2 MS4A6A SRGN CSF2RA FERMT3 TNFSF10 ISG15 UBE2L6 PODN TLR4 SLAMF7 ARHGAP31 IDO1 RSAD2 NCF1 OLFML3 VSIG4 RHOH ARHGAP30 DOCK2 CMKLR1 TGFBI PSMB9 OMD CSF2RB MXRA8 ETV7 ZFHX4 LGALS3 IL21R NT5C3A PTPRC FCGR2B LY96 P2RY10 CXCL11 LMOD1 HCK CCR5 PAM AIF1 CD8A APOL3 LY9 SAT1 IL10RA ZEB2 OAS1 HCLS1 APBB1IP AXL TMEM176A VNN1 AKAP19 RCSD1 LILRB1 AOAH FGF1 SLCO2B1 GZMA EPSTI1 FLI1 ARNT2 PIK3R5 MEF2C NCOR2 ARHGDIB CD48 OLFML2A IFIH1 TRIM22 MEX3A TRPV2 DDX60L APOE OSMR CLEC7A CD3E CTLA4 C1QB BTK NMI RCOR2 SELPLG CD2 P2RY8 LAMP3 IFIT3 SASH3 IL12RB1 GZMK CSF1R OASL TLR8 DOCK11 SAMD9L FPR3 ATP8B1 GIMAP4 EMILIN1 PLSCR1 PTPN7 CD84 TAGAP TAP1 GAL3ST4 HERC6 CXCL9 CD300A FCGR2A CLEC4A IFFO1 CD74 GLIPR1 FCGR2C GPR68 TRIM69 GNG2 SLAMF8 LCP2 GBP5 PARP9 SLC9A9 CYBB CYTIP RTN1 HAVCR2 LOXL1 CPED1 GIMAP2 EHF OAS2 GNG4 STAB1 CLEC2B SLA OAS3 LILRB4 C1QA FGR MMP28 MNDA CD53 C16orf54 IFI44L TNFSF13B DRAM2 CD180 GBP3 NCKAP1L PTPN22 PLEKHO1 MDFIC MAMSTR RTP4 C3AR1 RAC2 CMPK2 GMFG CD38 CCL5 CFH TFEC CD37 APOL1 EVI2B TLR7 SP100 CXCR6 CD14 MS4A4A SLC34A2 TC2N IFI44 CXCL10 PIK3CG MICAL1 GBP4 APOL6 TCF21 GIMAP6 GIMAP8 ADAP2 IL7R EPB41L3 TSPAN18 ISG20 B2M SNX20 LILRB2 MX1 TRAF3IP3 LDHA MYO1F IKZF1 SLC15A3 CD86 SBK1 ITM2A FCER1G SAMSN1 PDZK1IP1 IFI35 SOD2 ARHGAP26 PARP12 PLXNC1 NPL HSH2D GPR171 CLDN5 TMEM119 PLEK PARP14 IFI6 CXCL13 C1QC IFITM1 SLPI SLAMF1 CD96 ITK IGSF6 LYZ ICOS LSP1 GCK WIPF1 CD163 CNRIP1

Column: Table9.XLSX-uni-cox-id
Caption: Click here for additional data file
Genes (44): CXCL9 ICOS OMD IDO1 CD96 EHF ADAP2 IFI27 ZEB2 TGFBI GBP5 TAP1 ZFHX4 EMILIN1 DOCK11 PSMB8 LDHA GBP4 GAL3ST4 PODN AXL ISG20 CXCL11 IL2RG TC2N CD3G CD38 LMOD1 EPB41L3 MXRA8 MAFB VSIG4 SAT1 LOXL1 AKAP19 LAMP3 STAB1 OLFML3 HIC1 HGF DPT GNG2 MEF2C TMEM119

Column: Table9.XLSX-multi-cox-id
Caption: Click here for additional data file
Genes (7): MAFB CXCL9 ZFHX4 AKAP19 CD3G VSIG4 EHF

Column: Table11.XLSX-uni-cox-id
Caption: Click here for additional data file
Genes (40): IFI6 CD3G LY9 IFI27 TAP1 RIGI TGFBI CD38 TRIM69 NT5C3A ICOS LAMP3 AKAP19 DDX60 VSIG4 IDO1 AXL SLCO2B1 CD163 ISG20 PARP12 FCGR2A SLAMF1 PSMB9 GPR171 CSF1R DPT PSMB8 IFI44L ZFHX4 SLAMF7 CXCL10 STAB1 CMPK2 CXCL13 IFI44 OASL CXCL11 FCGR2C ISG15

Column: Table11.XLSX-multi-cox-id
Caption: Click here for additional data file
Genes (6): ZFHX4 IFI44 CXCL13 AKAP19 FCGR2A LY9
